Paper: PMC12839119
Source: Rummagene, which extracts columns of genes from supplementary tables. Genes are given as human symbols even where the study used another organism, and not in the table's order.

Column: ijbsv22p1611s1.pdf-8-MSH6
Genes (5): DDX5, PMS2, RPL27, RPS3, TFG
